Gene lists read by software from the paper's tables and supplementary files (Rummagene). Names were converted to human gene symbols, whatever the organism studied; row order is not kept.

Genes (6): KCNJ11 TCF7L2 CYP2C19 CYP2C9 IRS1 ABCC8
Column: pmed.1003209.s006.doc-0-Nearest_gene
Caption: Association of 7 SU SNPs with glycemic progression.SNP, single nucleotide polymorphism; SU, sulphonylurea.(DOC)  Click here for additional data file

Genes (35): ARAP1 KCNQ1 DGKB ZFAND3 KCNJ11 FTO UBE2E2 SRR CDKAL1 IGFBP2 PAX4 TP53INP1 KCNK16 PTPRD GPSM1 SLC16A13 ZMIZ1 BCL11A JAZF1 SLC30A8 PEPD GLIS3 HMG20A PSMD6 GCKR GRB14 PPARG IRS1 ANK1 MC4R MAEA BCAR1 GRK5 RASGRP1 TCF7L2
Column: pmed.1003209.s003.doc-0-Nearest_gene
Caption: Association of 48 Asian-T2D SNPs with glycemic progression.SNP, single nucleotide polymorphism; T2D, type 2 diabetes.(DOC)  Click here for additional data file

Genes (58): QPCTL CADM1 EPB41L4B EHBP1 HSD17B12 TLR4 ERBB4 FTO PGPEP1 RARB ASB4 RABEP1 TFAP2B FHIT LINGO2 MC4R GALNT10 MTCH2 NRXN3 ZBTB10 RALYL ETV5 TRIM66 SMG6 ETS2 FOXO3 INO80E TMEM18 NEGR1 NAV1 ILRUN TAL1 ATP2A1 SCARB2 HNF4G POC5 KCTD15 TOMM40 GRP RPTOR ELAVL4 RMC1 FIGN LMX1B CBLN1 CCDC171 BCDIN3D KAT8 SEC16B ZC3H4 TCF7L2 KCNK3 DMXL2 UBE2E3 AGBL4 HIP1 FPGT-TNNI3K MAP2K5
Column: pmed.1003209.s004.doc-0-Nearest_gene
Caption: Association of 63 BMI SNPs with glycemic progression.BMI, body mass index; SNP, single nucleotide polymorphism.(DOC)  Click here for additional data file

Genes (8): SLC47A1 C11orf65 SLC2A2 SLC47A2 SLC22A2 SLC22A1 NBEA CAPN10
Column: pmed.1003209.s005.doc-0-Nearest_gene
Caption: Association of 8 metformin SNPs with glycemic progression.SNP, single nucleotide polymorphism.(DOC)  Click here for additional data file

Paper: PMC7386560
